Gene lists read by software from the paper's tables and supplementary files (Rummagene). Names were converted to human gene symbols, whatever the organism studied; row order is not kept.

Genes (10): KIR2DL1, KIR2DL2, KIR2DL3, KIR2DS1, KIR2DS2, KIR2DS3, KIR2DS4, KIR2DS5, KIR3DL1, KIR3DS1
Column: 12865_2024_631_MOESM2_ESM.docx-0-Oligonucleotide_primers_used_for_SSP_KIR_genotyping_1

Paper: PMC11212229
